Paper: PMC11842690
Gene lists read by software from the paper's tables and supplementary files (Rummagene). Names were converted to human gene symbols, whatever the organism studied; row order is not kept.

Column: 41598_2025_Article_89558.nxml-Table_2-Discriminator
Genes (5): C2, C4A, NDUFA2, CD80, C3
